Gene lists read by software from the paper's tables and supplementary files (Rummagene). Names were converted to human gene symbols, whatever the organism studied; row order is not kept.

Genes (1215): KRT17, GPC1, ANKRD1, CNTN4, CDKN2B, PPP2R1A, APP, CHODL, RTN4, TXN, TCF7L2, OR6F1, NFATC4, RAB11A, KRT18, DCDC2, CCSAP, PIK3R2, TACSTD2, IL20, LIPE, MAPK9, DRD1, CYP3A5, TRIM15, GPHRA, CCL2, TEP1, HEY2, VGF, RAB11B, SIRT2, DHDH, H2AC12, WDR19, VCX, MECP2, ANK3, PDGFB, PAQR8, ADAMTS17, CASP8, DHX57, B3GNT8, ZAP70, TRPV2, PDCD10, PCM1, DCUN1D5, STX3, SERINC3, NOD2, DCAF10, LILRB2, KCNG1, CDC27, CORT, CALCA, HMGCS2, P2RX1, THBS1, TIMP4, TRIM22, OTOA, SDCBP, NUPR1, CKLF, GBF1, MEGF11, SCNN1B, WDR5, STOX1, L1CAM, TIMM8B, INSR, SKIC8, NOA1, RNASEH2C, ACTR3B, BCL2L2, APOE, KCNH7, TBX3, DRD2, CCNH, TOP2A, CDK1, FGFR4, TET1, SLC16A13, IRF4, DYNC2LI1, NHERF4, UPP1, PIK3AP1, CCDC40, RYK, BMP5, CYFIP2, PLCB3, MYLK3, ZC3H12A, OR13C4, SLC2A1, RET, CDK9, NDUFA9, ATP8A2, SPRY1, KISS1, CCL19, SNX33, PIK3C2A, GABRG2, PIK3R1, DNAJC5, RGS14, NR1D2, CASK, IGF1, SLC16A4, PHPT1, KITLG, BAK1, GPC3, PPP3R1, PGK1, PI4K2A, NPFFR2, CA4, DPP3, UQCC3, CXCR4, RAPGEF2, MRPS6, AGO2, CHRNA10, RBL2, KCNS2, OR6B1, ADAM10, SIRT6, STK36, OGT, CITED2, LPAR1, P2RY4, RGN, HECW2, PUM3, EMP2, LSM4, C1RL, SLC22A23, SRI, THRA, TOMM40L, PCLO, KCNJ1, UQCRC1, KCND2, VEGFA, PGK2, WNT16, SLC44A3, VAV2, SRRM4, TGFB2, DNMT3A, NLRP2, UCN, UBE2G2, CNGA4, EHHADH, COMMD6, RPS3, ZNF354C, MAOB, MRGPRX2, PACSIN1, SERPINB4, DLL1, CLCA4, IFNA2, ORAI1, SNAI2, CNTNAP2, ATP4B, KCNC1, RPS25, RPL17, CXCR1, KCNK7, INHBB, WASF1, RIOX2, ABCC9, NRP1, ZBTB1, QDPR, CD9, KHSRP, MGAT4A, PLCD4, STOM, GPD1, SALL1, DAXX, PGD, GET4, KLHDC8A, CACNA1C, EGFR, CD3E, BRPF1, CAST, ARAF, E2F1, WFDC8, RTCB, CNOT7, FGF10, NHERF1, PRDX2, IGF2, SCG2, INPP5D, CRIPTO, DVL3, BMX, MSH2, MTA1, PPP1R14D, GLI3, PXT1, GRID2IP, AIMP1, CD209, EMD, RBBP4, BBIP1, FOXD1, SCFD1, HSPA2, BMPR1A, ASNS, SLF2, IFI30, GRHL2, PDGFRB, CHAT, SLC36A4, DISP3, CARM1, ADCYAP1R1, PSMD4, LEP, RFX2, CSNK1E, TNIK, SBDS, UBE2Q1, MTHFD2L, APOBEC2, CHST9, KDM1A, BAIAP2L2, GOT2, KCNH1, OR8B8, MED13, VAC14, ITGA2, ACOD1, AIF1, PHOX2B, SF3A1, SYT16, SDK1, MACF1, P2RY6, SGK2, CTDP1, SNRNP70, RPE65, JMJD6, CACNG4, OXR1, CAMSAP2, DCUN1D3, NTRK2, CXCL6, COX4I2, ITCH, FH, TUBB1, ZNF613, NUP85, CYP4F12, FHL2, RAB3B, B4GALT1, CYB5R1, LIG1, PROP1, GRIN2B, HLA-DPB1, ZP3, FGF1, IMPA1, MIDN, ETS1, IL23A, PNKP, THY1, MAP4K1, KCNK2, MNAT1, PLPP5, EGR3, WNT5A, LCP1, SLC4A7, CHRNA1, KIF16B, NEURL1, SLC27A6, CALM3, ZBTB17, PSMB3, CPNE6, EPB41L4B, ISLR2, SRD5A1, LIMD1, RASIP1, SRC, FCER1G, CD38, RPL39, RPL32, RUVBL2, CASQ2, FLT4, XPC, CHMP2A, HPGDS, SNX25, AHCY, GNA15, ADCY5, CFTR, AKT1S1, COL25A1, LTV1, NR5A2, RPS17, PPY, NOXA1, PRKG1, GLG1, CCDC88A, VRK2, SIDT2, DNM2, RNASEH1, WNT7B, KAT6B, CAV3, CYP27B1, ITGA5, CLDN19, SPOCD1, TEX15, MRPS12, RAD21, KLK3, AGER, PSMA6, MUSTN1, RSAD2, ZNF274, STAR, ERBB4, CXCL12, ARG1, S100A1, STON2, PDX1, SULF1, WDR6, VSIR, PCDH17, GDF3, ERG28, FEZF1, PCDHAC1, CLDN11, STAT6, MRPS25, CASP3, WFDC1, NAA15, FGD3, AICDA, GLI2, IL7R, DYNC1I1, PYCARD, TGFBR1, RILP, PI15, STX4, FAS, PARD3, GALK1, MCCC1, ACVR1B, CD177, DLG4, RIDA, CCL1, SLC34A1, LTBR, MPPE1, ANAPC1, TLR4, FOS, RPSA, EEF1A1, CD40, TAAR5, KCNJ12, EPHX2, VPS13C, VNN1, CREBBP, FUT8, RAB11FIP1, MC3R, CPB2, LARP4B, SLC26A6, CD151, WNT1, SMYD3, CLTRN, JAK3, FGF8, MAD2L2, EN2, URI1, ZC3H8, PODXL, TTK, VAPA, CBLB, CCNB1, EIF5A2, NKX3-1, GRIN1, MID1, KIT, DPP4, APOBEC3F, GPR37L1, HLA-DRB1, AKT1, TAL1, NDUFC2, GH1, PGM5, JCHAIN, FOXP3, LGALS9, KREMEN2, ATP6AP2, LRRTM2, SMAD7, PAX4, PML, OCRL, DMTN, RGCC, ADCY4, SELP, MYO6, LAYN, PPP2R5D, ATXN7, RAPGEF1, CSF1R, RRP8, SERPING1, GDI1, ACSM6, SFN, DPCD, RAB35, ARL2BP, ABCA7, PLXNA2, RDH11, GIGYF1, KCNK6, PCYOX1, NOX1, AP1S2, ANK2, IL1B, LMNTD1, CPEB4, AKR1C3, UNC13A, CXCL11, SOCS4, SRPX2, KY, CIB1, GPR132, DBNL, ATF4, ITGA7, TM7SF2, CRHR2, AKAP8L, SMAD5, SCNN1D, PIK3R5, TPI1, ADORA2A, FXR2, ATP5F1C, KRTAP9-4, LYST, LMOD2, ENTPD8, SIRT1, AOAH, CSNK2A1, HAMP, ACTR2, RB1, ZIC1, TNF, JAG1, PHKA2, POLE4, CLASP2, TACR1, HCN2, CHRDL1, TSPOAP1, SNAP23, SFRP5, CHRNA9, BTG2, MCEE, UTS2B, RNF31, EXOC8, SLC35B3, SLC25A13, DNAJC11, POLR3H, LRRK2, TRIM72, TRIM14, VPS35, APOC3, RPS6KA5, AIFM1, VPS33B, CRTAM, DTYMK, DISC1, FXN, SLC7A8, CDKN1A, DHX30, SOCS5, PTS, CLIC2, KCNB1, PDE5A, ACER1, CTSC, PAFAH1B1, DVL1, CRYL1, ARPC3, SULT1A1, RIC1, MYL3, PSMB4, MED24, FYN, PSMA4, KDM6A, POLA2, BOD1, CBX3, TGFBR2, LYN, PANK3, CACNG5, FDXACB1, TAF1, AP3D1, KRTAP22-2, ACTN4, CDK11B, BLOC1S6, TMEM203, PIAS2, ZNF207, ATP6V1C1, TPGS1, SLC1A7, PDCD6IP, NR1H4, TNFSF4, MAGI2, PRKN, GLO1, H2BC21, CDT1, GUCY1B1, PFDN5, PRPF8, COL17A1, RAN, ITPR3, LVRN, IRAK1, SLC38A4, ITGB4, BHMT, MAPK1, MAVS, TMC8, MAP1A, OR4S1, SUN1, ADCY8, AIM2, NR4A3, SEC61B, CD63, EXPH5, POMZP3, FBLN1, GRID2, ACOX2, LGALS1, PLCL2, RPS6, RXRA, NDFIP1, CATSPERG, USP17L7, EEF1E1, IDE, INSL3, PTPRC, GNB3, IL17D, ATP5MG, ZP2, DZIP1L, SDC2, PTK2B, DECR1, STRAP, CENPL, FOXO3, SPTLC1, ABCB1, LYZL1, KDM3A, MAPKAPK5, HAUS2, G3BP1, ARL3, CCNT1, TFCP2L1, SNX19, LIMK1, NUP107, SRSF11, FGFR3, MAPK11, AP3M1, HNRNPR, SCN2A, DNA2, TOPBP1, MAGOHB, SLC16A8, DYRK2, TBPL1, INO80, POLG2, ANAPC4, ITGB1BP2, SHC1, SUDS3, IL23R, ROPN1L, CCN1, BMPR2, MYBL2, RC3H1, CTNNB1, DAG1, PNPLA3, MYH8, WWC2, BNIP3L, NCR1, WDTC1, RPL23, SMAD1, WDR77, ESYT2, NME6, MICA, TFB2M, ENOPH1, F2RL2, XRCC4, BRCA1, APOA2, INTS4, FCRLB, SORL1, NMT1, VCP, NCSTN, B3GALT4, HSF1, LRP10, MCL1, GINS1, SSRP1, ECI2, MED30, GCG, GOLT1B, KDM4B, UHRF1, SIGIRR, EDNRB, ZNF718, PFN2, UNC13D, FOXO1, PAX3, ILK, KIAA0586, PLK3, AKAP5, TSPO, LY6K, STIM1, CCR9, CCN2, CRADD, SLC6A9, CNPY3, DSCAML1, IL2RA, CARD11, STK3, ADIPOR2, ZMIZ1, DPEP3, WFS1, GABRR2, PRKCZ, HNMT, MTCL2, SNCA, CLTC, KCNG2, CPQ, FNTA, AVPR2, YWHAB, ADRA2C, PRRX1, TBL1XR1, ARFIP2, RPS27L, IL15, HDAC4, GSK3A, H2AZ1, KAT8, WNT3A, GNB2, IFT81, TFRC, PIP5K1B, FZD8, FANCD2, ANAPC10, LARS1, ADRA1A, MFF, HSP90AA1, KLHL17, FA2H, MFSD8, FBXO36, CCL3, CDK2, PCDH8, PDE6G, TYRP1, IFNAR2, ARHGEF26, LAG3, SLC49A4, MTM1, EEF2, SMYD2, TNNI3, PHIP, EPHA2, ITPKC, HNRNPD, PRKCE, DLX5, DRC1, KDM4C, SEMA6B, HTR1B, CACNG2, ERBB2, P4HB, NFKBIA, NUP188, EGR2, DOCK2, OR2D2, CRABP2, EZH2, MDH1, MSTN, LAMB3, MAP3K14, PARD6B, PPP1R12A, HLA-DQA2, GPER1, GJA1, PROS1, HMGN5, PLA2G3, P3H2, RNASEL, GOSR1, ELL3, MYOD1, MAPRE3, SPPL2A, PLG, VANGL2, CLIC4, PYGO2, TP63, H2BC12, HTR5A, GIP, KLC3, ATP1A1, CHD8, SPPL2B, NFASC, SETD1B, APOA1, SEC23A, UBE2L3, SEC63, MTOR, NDEL1, NDUFS4, GREM1, MRPS18B, EI24, RNF5, UGT1A1, SLC25A38, TSG101, SPP1, TFAP2C, FN1, LRRN1, WRN, F2R, PIRT, GPRC5A, DSE, YY1, PCBP2, A1CF, LPIN3, POLR2F, SLC24A3, KCNE2, GPHN, ATP6V1C2, SAXO6, BECN1, CXCL9, RACK1, HES1, PSMC1, IL13RA2, ANXA3, TWF1, IL10, SLC26A7, LAMP1, RALGPS2, PIGC, GGT7, PCBP1, FGFR1OP2, IKBKB, STN1, ANKRD27, PSME2, ZNF385A, NONO, CCR3, ZNF513, SURF1, LRP5, B4GALT6, DDIT3, NUP88, VPS36, FGF2, MYO1E, TPR, USP44, WASL, PDGFRA, HTR2B, SPAG16, SDC3, NCAM1, FGF18, CCT5, IMMP2L, DDX39A, CPS1, ID3, ADCYAP1, EZR, DENND6A, SDHA, E2F6, UCP2, RPL13A, ARNT, CDK6, PFKFB1, TRIM38, ATE1, COL26A1, FFAR1, MT3, ACADVL, CHD5, SNW1, VASP, TH, ASH1L, FGF14, KIF6, HRH4, SLC12A5, IRS2, CDC7, GALP, RIF1, OR2T8, CYBA, SPTBN1, EDC3, ANGPT2, EP300, WNT2, CASP9, FPGS, HIF1A, SLC6A13, LIPC, IL18, BTRC, RXFP3, CALM2, RETREG3, NCOR1, SPC25, RARG, DCN, HPN, SLC34A2, CACNB3, CD3D, BOLL, SMC3, GAS6, PLOD2, TREX1, PDCD1LG2, EPHB2, GRIA3, GNRH1, IFNK, FECH, NTRK1, KLK5, PDPN, FUT1, VAMP7, ZNF280B, RAP2B, PRKD1, TBC1D5, PCNT, ACAA2, TAB1, PPARGC1A, CARMIL2, DGKD, TRPV5, PIGX, KCNIP3, RPS27A, HSPA1B, ABL1, TIAM1, CHERP, ASCC2, CHAD, ABCC8, ESR2, UBA52, CPT2, RAB2B, PSMD13, NR0B2, ZP4, CPSF7, PMPCA, DRAM2, ATP1A3, NEK2, COQ6, PODNL1, TAF5L, PRPF3, RFC5, ABCF2, TNFSF13, GSTP1, COX7C, CACNA1A, SIVA1, PRKCD, ADIPOQ, ACAD11, CBX8, SH3BGRL, FRMPD2, RELN, APC2, RHOB, UQCRFS1, MAP3K7CL, MAP2, CBL, HLA-DMB, PSEN1, RGMB, C3, GRK5, BAG3, TICAM2, KCNK1, BOC, ATP5MGL, MBL2, KLHL41, RPS19, PTN, ZBP1, CDC25C, PTPRO, UVRAG, EPC1, MAPK15, GIMAP8, H3C6, LIN9, GCNT1, USP2, LRRC7, HMGCL, NANS, HSCB, METTL3, PAX8, STAT5B, ARRB1, SLFN14, ATM, PSMA3, GRIA2, FGFRL1, ZNF564, CDC23, CHMP6, LDHD, ATP6V1G3, NGEF, FKBP1B, PLCG2, ARPC5L, HTRA2, APCS, CALCR, NEIL2, RARB, PIAS3, BRAF, BIRC7, MEIS3, ETS2, GAA, PSMD8, MRAP, MUL1, SULF2, P2RY1, NAP1L4, STRN, TFAP2B, CCNE2, SF3B2, FKBP1A, SERPINB9, GNAI1, VIP, FLNA, SNAPIN, SERP1, GPR4, CCL8, MED28, EPHB4, AGTR1, APOB, ATP1B2, CTSK, MBOAT2, RAD51C, RALY, PIGB, TNFSF18, CSF3, SDC1, WTAP, ADGRL3, FLT1, UXT, MYLK, RBBP8, PDE4D, GSTO1, TGFB1, TBXT, THRAP3, CLCN7, LETMD1, HCN1, RPS5, PPP3CB, SHH, MST1R, TRIM28, CCNF, KAT2B, IL33, LST1, PDE4DIP, SYT3, JAK2, RAB7A, OR8U9, SOX11, KDM6B, SCN5A, CBARP, P2RX7, H2BC18, RAB26, RAD51D, CYP1A1, SLC3A2
Column: pone.0200003.s006.txt--Unnamed_119

Genes (1194): SLC9A7, PLOD1, KLHL40, AGGF1, TTYH1, ERBB4, OR2M5, WIPF3, STX19, SLC8A3, PFKFB3, PABPC4, DPM2, PAQR8, SPTBN1, ECT2, GNAL, PCYT1B, TAB3, ENPEP, ZFPM1, GPI, IGF1R, GAPDHS, RPS28, PRPF3, H4C14, FBP2, CHRM3, APOA2, MSX1, CBR4, TRIM32, ENDOU, CYP3A4, BACH1, FOXP2, ARPC4, SNTG1, DUSP14, EIF1B, KIFAP3, NR4A2, ATXN2, CDC50A, HSF2BP, PGK1, SAP130, PARK7, NTRK2, USF1, STUB1, BAG3, PTH, HEPACAM, PACSIN1, SIGLEC1, RAC1, KHSRP, DOCK1, ROCK1, BRSK1, AMIGO2, ALX1, CDK5RAP2, PHAX, OLFM2, NFE2, CCN2, HNRNPR, CEPT1, JHY, IGFBP7, ATG7, PSMB7, ANAPC1, FER, HMGCS2, MAGI2, DEFA1, KCNB1, KIT, FKBP1B, NUP205, IRS2, CEACAM5, LBP, TNFRSF9, ITM2C, CACNA1C, CYLD, C6, SOCS5, STAR, MKNK1, RPL7, PTPN1, RAB11FIP5, DERL2, DYRK2, LBX1, KANK1, ORAI1, SFRP1, AURKB, PEX13, TPI1, ANXA2, TAOK1, DDX60, SMPDL3A, PLA2G3, S100A7, DRAXIN, DTYMK, P2RX6, ATP2B4, OR10A3, ADAM8, SPRR2G, SRF, HTR2B, APOBEC3D, MAP3K8, CACNG3, LRP6, TAF9B, TCF7L2, GCH1, CERS2, NMNAT3, PDE2A, DNASE2, CAMKMT, SLC30A4, ANAPC2, ATG4A, IQGAP2, PSMC5, OCRL, SFRP2, TSC1, RHOQ, PAIP2, WNT4, CIART, TNFRSF12A, CEBPB, CADM2, ATP6V1A, BICRA, CCN6, KCNK3, NLRP3, METTL27, OXT, LCE1F, KCNE2, ACE, PLPP3, FAAH, NLGN1, ODAD2, TMPRSS6, NCK1, GJB1, ATP6AP1, RNF122, PTN, CHP2, CD86, CALR, RABGEF1, RAD1, DNAJB2, GLUL, COQ7, SOX17, EDNRA, FOXL2, PPARG, CHEK2, BCL2L1, SREBF1, TBP, SULT1A3, DRD2, BAIAP2, ZIC1, PAK4, ATP8B3, SLC10A4, ENO2, SPG11, RPAIN, YY1, CSF3, GTPBP3, CD3E, SPHK1, KCNA6, STRC, BGN, NACC2, MAGI3, TGFBR3, CD83, SLC35B4, CTNNA2, KTN1, SYK, RBBP8, AVP, DYNLT1, CCNO, CP, CREB1, MTMR6, GP1BA, CDHR2, PFKFB2, MPIG6B, PF4, HFE, WNT10B, TXNDC8, KLK14, BPGM, AMER1, F2R, ZC3H12A, EDAR, NDUFS1, TKTL1, CLASP2, FUT9, RUVBL1, SOX8, PANK2, ANK1, TNFRSF1A, DEUP1, TLR4, RNF126, ITGA4, MAPK7, C4B, NOS2, PKD1, BCL9L, STOML2, SQSTM1, MTMR7, TLR9, CUX2, GRIK5, PSMD10, OGFOD1, LCE2A, RNF43, DCD, PITPNM1, PCDH8, H4C2, P2RY2, TPST1, RTN4, CCL3, PPP1R1C, NCAM1, AURKC, UCN, SHOX2, PRTFDC1, SULF2, FAU, HIF1AN, APOA4, RAB33B, EPHB3, SLC1A3, HMGN3, HGF, SV2C, APOE, GNPNAT1, STK16, TNFSF9, IFNG, ITPR3, SYT2, MKNK2, ZFYVE1, DVL1, ETNK1, SVIP, RBM15, PSMC4, FBXL4, THBS2, PRKAR2A, GOSR1, ATOH8, FOXJ1, STAU1, SPACA7, TRAPPC9, DAB2IP, POLA1, MRE11, MAP1B, GSK3B, DMTN, HADHA, TJP1, RPS20, MAGEL2, NR1I3, RELA, PHKA2, SIRT1, NPHP4, DENND5A, PRPS1, MUC13, CASP3, GNAZ, TEK, MRPL20, DDX3Y, F2RL1, NAE1, EPPIN, ATF2, CAT, RANGAP1, PSMB9, CEP162, OPRD1, ADCY6, PTPRZ1, BBS5, GPRC5B, PRKAB2, NASP, TAB2, NOTCH1, NUP58, BCL2L2, CACNA1A, PNN, DLG1, CDKN2B, APOBEC3F, VPS18, MRPL49, HK2, NPNT, SUPT4H1, CDCA8, INTS8, CR2, SH2B1, PLOD3, SH3GL2, EPHB1, SF3B3, SSTR2, STX10, FLOT1, P2RY1, USP9Y, CERT1, AIFM1, SCP2, TRH, OPRM1, H2BC9, HIKESHI, CDC7, RSPH4A, SLC9A8, PPARGC1B, CACNB4, MAPT, KCNK2, SMAD7, BBS4, GALK1, PGAM4, MINK1, APOO, RETN, DLL1, GPAT2, P2RX7, MAPK10, TERT, PLEK, ART1, ZWILCH, ATM, PROX1, DPY30, SACM1L, APBB2, CD74, GAB3, MAD1L1, RB1, OR2C1, OR2F2, FLT3, PLA2G2D, LILRB1, OR4D5, USP47, GATA6, ARHGEF7, HOXD12, AMIGO1, HPRT1, PLCB4, LPIN2, CHRNB1, POLR2J3, NDFIP1, PTPN22, DARS1, IKBKB, TSPY8, RNF128, BDKRB2, SUN1, PIWIL3, VDAC2, SMARCD2, SHC1, ARHGDIB, SH3RF1, MYO6, SLC9A1, LEO1, SLC24A2, PADI2, TNFAIP3, CCNF, JUN, TRIM5, GYG1, CHMP2A, ORC4, SYNCRIP, SEMA3F, IL2RG, ARFGEF1, NDUFA13, RPH3A, CBLN1, CCNB1IP1, DSCAM, CD24, SLC1A2, SYPL2, ZBTB17, IFIH1, APP, CCT5, DIABLO, NCOA4, NDC1, SLC25A22, SCARF1, CLN8, PSMA5, ESYT3, CST5, ARL8B, RAB23, CXCL10, GPR21, MRPL12, POLR1B, RPS4Y2, SDC3, ASAH1, BMPR1B, ADORA2B, GNAI2, GHRL, OPN1MW, GTF3C5, MYH14, ITGA2, TIMM10B, FSTL4, TULP1, CD80, TSPAN14, CDK2, DUSP18, COQ5, VSIR, FOXO3, PAF1, WNT2B, NFE2L2, TPCN1, LGALS3, TBX2, AKT1S1, TAAR2, RAB5C, KIZ, TBCD, PSME4, ADPRS, NLGN3, ACP5, TNKS, KL, MAGEA3, H4C12, BUB3, NEUROG1, VRK3, FMO5, TPCN2, C1RL, CTSG, OFD1, FCN1, NOX5, PCDHB3, WNT5A, H3C12, CEP192, STAP1, MYH9, RPS27, TMED10, PSMD12, PTK2B, CRHBP, SLC5A1, FRMD7, SYN1, IRF3, AMBP, STX3, ITGB7, PGF, ATPAF2, CCL3L1, MAPKAPK2, SFN, EEF2, TLR8, DNAAF2, MYB, CCR2, ADSS2, TMED2, AP5Z1, SPG7, PSMA1, NR1H2, NPC2, NEUROD2, RPS3, ATP6V1C1, STING1, RHBDD1, HTR1B, CLEC4E, SNRPD1, CASP8, SNRPA, IRAK2, H3C11, PHF12, ALDH1A2, RHOF, PHACTR3, SLC4A7, OR6P1, LHX3, MSR1, GCLC, OR8K5, MDH1, CATSPER4, TFAP2B, APOM, MLXIPL, GLI3, ACTB, DLX2, DNM3, ACE2, GDAP1, SLC44A1, FGF8, RAB34, GZMB, GCNT7, MCFD2, INSL6, UIMC1, CDY2B, NEK2, CRHR2, SMAD3, BID, SLC12A5, NKX2-3, TUBG1, P2RY11, OXSM, RPP40, PCDHGB3, NAP1L2, TP53, CSF1R, LRP2, U2AF2, ELF3, ZC3H12D, BTC, SEMA5B, KDR, C3AR1, PRMT5, PLA2G6, H2AX, ETV2, PTGER4, NR4A3, ACD, WT1, HMGB1, ANXA4, FOS, DR1, PLA2G4A, HACD1, PLCE1, POLE4, KIF13B, SCG3, RGN, NEDD4, HDAC6, SPN, CSNK2A2, MYLIP, ZPR1, ENO4, SHANK1, ESR1, KRT13, LPIN3, PCDHA8, UBQLN1, P2RY6, PICK1, DIPK2A, SELP, PUS7, RFC4, LYN, JAG2, ARHGAP6, MYO1F, ACSL6, DIAPH3, ZNF268, URAD, SPDL1, FSHB, KPNB1, CYP2C19, SLCO1B1, GSC, SLC6A6, TBC1D25, PSMB5, UGT2B17, SOS1, ZSWIM7, CBLB, LAT2, CYP4V2, MRPL58, NAT10, URI1, RPA2, KLHL32, TRIM17, SCN1A, KCNG2, RASGRP1, AEN, PYDC2, BEST2, EPHA4, CAV3, CDK6, PPP2R5C, PIK3R1, CD4, PLK1, GJD3, AVPR2, EFNA5, TEX11, RBM18, MCHR1, SMURF2, ZFP42, RBBP7, ARHGEF6, SNX9, H1-0, SERINC5, INSR, SRSF5, NCDN, PDYN, THRA, HLA-F, ATP1B1, SETSIP, GOLPH3, TAL1, RPS5, PPP2R5A, USP14, NDUFB11, VCAM1, RPS18, HIRA, OR51E2, OVOL2, LRRK2, TFRC, PSEN1, ATG4C, PSMD11, HMGB2, ATP1A2, CEP43, TAF10, WAC, ANO10, CCNT1, CACNG1, CSK, ARNT, HNRNPD, IL7R, ADM, CALM2, RPL22, KDM1A, NCAPD3, IL17RA, HLA-DQB1, RPE65, MRPL23, MRPS30, ACOD1, IL27, MDM2, NKX6-1, HIF1A, RRAGA, DDIT4, NFKBIE, SLC66A3, LEMD2, PTPN11, PRKACA, PXK, SEMA7A, CPNE1, NRGN, UQCR11, TGFB1, PPP1R16B, PDGFRB, CELF6, ST6GAL1, TICAM1, DVL2, ZNRF1, BMPR2, MIA3, FIS1, SYNGR4, SDC2, SNX12, GPC5, LANCL2, UBE2C, DENND6A, BOK, PDGFC, HMGCS1, CHMP4A, RAF1, PPP2R5B, HIC1, MAD2L2, PDIA3, SLC25A14, GRIA1, CIB1, ACACA, DOCK3, GDF6, TAF1, CPEB3, UBA7, KLRF2, HOXA2, CLN3, ANXA5, MICA, SYTL3, SYT12, HSPA6, FBXO31, SF3A2, NR3C2, VAPB, HPX, UQCRFS1, NKX3-1, ABI1, PRKCH, UBE2N, CXCL11, IGF2R, VASP, THRAP3, CTNNB1, COG7, PRKCD, NGF, OR9A2, COX18, GGT6, GRIK1, NAIP, RPS6, AGFG1, EIF2AK2, ALB, MAPK15, CRTC1, OR52B4, RGS4, ROMO1, CRNKL1, UBXN8, PML, HYAL2, PCDHGA3, CSGALNACT1, IKBKG, BRAF, DCUN1D1, NEIL1, CTSW, ACOX1, NSUN3, PSMA7, CD180, CYFIP2, MEX3C, ABCA1, DHX15, AP2M1, OAS1, BHLHA15, COMMD3, BIRC6, NFASC, GNA12, XPR1, PSMB4, VPS11, APOD, NODAL, MEI1, BHMT2, ERN1, CRTC2, P2RY12, NR4A1, PCNA, RIMS1, PTGES3, MED26, ANKRD6, ACAD10, SHROOM3, DHX9, RGS11, BRAT1, FGF9, ANXA1, SLC25A29, NUDT1, BCHE, TRAF6, RNF4, PIK3CD, PDCD4, TBX6, STC1, HERC6, NOTO, IRAK3, NUP214, DNAAF1, ADCYAP1, MAP2K2, SLC26A4, ARF1, SRC, CCDC22, B4GALNT2, WNT3A, PINK1, RANBP2, C1QBP, NDRG1, NOG, MMP3, CLTC, NES, IFNA14, GATA3, CENPV, WASHC1, GGTLC1, ARRB2, RAP2A, REXO4, ABCB4, BNIP3, VRK1, PCBP4, KIF13A, ADSL, DNAH7, ING2, SLIT2, SEC62, DYNC1LI1, GPR88, TLR3, NTRK1, TIAM1, HNF4G, RDX, GFI1, KLRC4-KLRK1, MAPK11, KCNA10, SLC39A5, INO80, CCL2, LPAR1, ATP5MF, GPR37, PPIL1, INS, IPO9, WAPL, FZD4, PRICKLE1, PSMD7, KCNA1, COL2A1, PSMB6, LSM14B, LMNA, PPAT, CELA1, ENPP5, PAM, NR2F2, GGCX, SENP1, PLA2G7, SHH, SEMA4A, MAP3K11, NPHP1, NCKAP1, SOX18, MAPK3, VAV2, SRGAP2C, SLC5A6, GHSR, YWHAQ, DUSP12, ARID1A, ARHGAP21, SLAIN2, SYTL2, SLN, KIF24, SERPINB3, SMURF1, CATSPERD, TRAPPC2L, PIK3CA, IL10, ETS2, AARS1, TMEM64, GRIN1, LSG1, CAMK2G, RIMS2, ARHGAP20, IRF5, FH, HOXB1, DCTN3, APC, SEC63, NFKB1, DNAH14, EIF4A2, GNG3, REG3G, PRKCA, LIPA, NDUFB7, KCNA5, LRRC4, AMACR, KCND2, GABBR1, PECAM1, KAT2A, CACNA1F, MUL1, ALDH3A2, ATP6V0C, TPH2, BMP4, ITGAV, BCL10, FECH, RXRG, SETD2, UBA52, PLA2G4B, PIP5K1A, CTSZ, PCYOX1, MYOG, NMRK2, CDH13, PRKACB, SMG7, FGF23, CCL16, MZB1, RPS27A, PLCG2, IRS4, ENAH, SKIL, MARCKS, PPP1R9A, OVOL1, WNT2, KLHL5, BLM, WWTR1, CCL15, TH, CACNG7, PLXNC1, AKT1, CORO7, IFNA1, RARB, NOC3L, SRGAP2, TP63, ANAPC5, AIF1L, DYNLL1, HDAC2, SLC25A1, ADIPOQ, HTR2A, NCEH1, PSMD6, BRCA2, NHERF1, SERP2, NAALAD2, CLU, CDKN1A, IL12B, EGF, FBF1, PSMD9, SOD1, JUP, NRTN, ALOX15, SIX3, PSMD5, G0S2, TCEAL1, CPT1B, PPP3CB, PLCB3, CASQ2, UNC13A, IL1B, CHID1, GNA14, ATP2C1, NME7, TFB1M, BCAP31, BCL2, AP1M1, IL2, TSPAN2, KIFC1, MAN2A2, AGTR2, CEP120, TSPEAR, UGT1A10, PRSS21, E2F7, DOCK10, MTO1, KCNQ3, UGT2B11, CASP9, KLHL41, CCL11, TWF2, CARTPT, TFR2, PIP4K2C, THOC1, MCM2, STEAP2, BMERB1, B3GALT6, SIX1, EBI3, DIAPH1, HAVCR2, HP1BP3, FGFR1, EXTL3, F2, DCAF1, CACNG4, TAF7L, EFHD1, FHOD3, PDZK1, GDPD5, KCNRG, GAS2L1, SLC3A2, SEMG1, UQCRC2, CORO1A, STXBP6, MASTL, USP15, IL22RA1, SPTY2D1, RPS15A, NDEL1
Column: pone.0200003.s006.txt--Unnamed_120

Genes (1225): DHCR24, FGF23, HOXA9, LPAR4, DRD5, VDAC1, FMR1, PSIP1, UTP25, OR8D2, PLK4, PKDREJ, ADAMTS20, APBB1, M1AP, ALDH4A1, PML, TONSL, E2F1, PPP1R16B, PKMYT1, NRIP1, CLEC4G, PLCG1, MEF2A, VEGFC, CEP41, ATG5, IRF7, RHOC, DKK1, PSAP, CREB1, CCND1, HDAC2, FGD4, NBN, SPRY1, WIPI1, H3C8, FSCN1, KCNMA1, FOXD1, NR2F1, EEF1A2, GCNT3, DHX58, FOXF2, CFLAR, KDM5D, SS18L1, NPC1, PLPPR4, SDHA, EPHB2, PRKCQ, CORIN, OR51A2, PNPLA2, ATP6V0A4, S100A1, ACTN2, CCL21, ITGA1, SNRPA1, CPNE6, MSC, EDNRB, CD28, MYO1B, MRPL45, CASP5, PSMD7, H4C14, IFNK, FXYD1, GLRA1, KRAS, PICK1, GSN, L2HGDH, FLVCR1, PCSK6, BCL11A, IL1RAPL1, MYZAP, PSME1, CCN5, EXOSC3, SCN2B, COLQ, ATG13, TNIP1, ATP6V0A2, G3BP2, CACNG3, PTGER4, ANKH, EIF4E2, WWTR1, CDH1, FBXL7, CCDC13, SLC26A3, SERP1, ACAA2, TMED2, HCN4, NDUFV2, ARL13B, ARSB, ABCB5, PIK3CG, HMGA2, CACNB2, NDRG2, THBS1, TSPO, ZFP90, SHISA7, RPL37, CDC45, CACNA2D2, SPRY2, ATP1B1, WNT1, CDKN1A, AXIN2, HSD3B1, TNFRSF13C, DBF4B, GLP2R, FSHR, HLX, NPAS4, MT2A, GJA1, THY1, TNIP2, NR1H3, CRADD, YAP1, MED24, SLC66A1, GALR2, PHF5A, MAD2L2, CAPN3, HTT, PLA2G4C, HLA-DPB1, PROK1, XPR1, LNPEP, CREB3, CDC25C, SCN1A, TP63, RASA3, CUL4A, DHX15, TNR, ANK3, PLCL1, HMG20B, CYTL1, SKA1, BCR, WNT7A, SERPINA4, HELB, CNTFR, PLD3, SUMO1, TAF1, DDX23, SUN2, ZC3H12B, PFN1, FSHB, DDX1, GTF3C4, APOA4, BMP4, PRICKLE1, HSPA5, HCLS1, MFN2, CNTNAP2, INTS1, SLITRK2, EGFLAM, INCA1, RTEL1, SCNM1, VPS9D1, SPIRE2, OTX1, PKIA, HCN3, CDC34, PTEN, MAPKAPK5, IRX2, DUSP22, NAA25, NABP2, COQ9, PSMC4, PNLIP, MYOD1, HES1, DRD2, OR2A14, HFE, CALR, LOX, GABARAPL1, TRAF4, COL4A2, PTPRB, MED14, TP53INP1, TOX2, SLC7A5, MAPK1, CYP3A4, YES1, AURKA, RB1CC1, CYB5R2, OAS3, ITGB5, SYT9, TFPI2, PBK, NOL3, DAXX, SMAD5, TRMT44, ATP2A1, CD46, PPP1CB, MRPL41, PSMD5, HNRNPA1, RBX1, C8orf44-SGK3, HDAC1, SLC31A1, NFKBIL1, C1QC, CDC42BPB, FGFRL1, PSMD6, DDX21, HDAC4, UBE2D3, GH1, RPL18A, LMNB1, KMT5C, CBR1, CNOT11, ASF1A, SETD2, CUL3, RTL10, CHORDC1, NDUFB9, CAMK2B, SMC1A, XRCC5, ADRB2, ATF4, SMARCA2, IDI1, TWIST1, CACNA2D1, TIPIN, RARG, ITGB1, RPL22, BRCA2, PPM1F, EGFR, YY1, FZD5, ASB2, BRCA1, PDE6H, CDH5, TERF1, BCL2, DMC1, PAK2, ERBB2, GJD4, ABRAXAS2, LIG3, CHIA, CD209, SKI, UTS2R, RORA, LIN7A, PARD3, GJA5, GPR161, HSD17B10, TNKS, UQCRC1, SLC39A6, NFAT5, KIF2B, H3C4, UBR3, MAP10, IL18R1, COL4A1, TJP1, MAP4K5, NEDD4, RAB21, NACC2, SLC25A23, NUDT19, H1-10, PRKD1, PSMA6, EGLN1, SUCLA2, SPTB, AQP11, CACNA1H, UGP2, SLAMF6, RAMP1, SLC4A5, SLC25A13, PER1, HSD17B8, ADCY3, CDC14A, OGT, TESC, CYSLTR2, RYR2, POLA2, ESRRB, CDC42, SACM1L, ELFN1, CAMK2G, ELOB, ANKRD1, USP21, ATP9B, TEP1, CRKL, BRAT1, KCNA2, GNG13, RAC2, UGT3A1, UQCC3, INPP5F, SHANK2, SNAP29, RAD21, BLMH, CNGA3, RBPJ, KIF7, MAP3K15, CTNNB1, AIFM1, ZFYVE9, SYCP2, SLC17A9, NPR3, DISC1, PKN1, TFRC, STK24, AZU1, EMC1, ADCYAP1R1, CEP97, DVL1, MLST8, RUFY1, ETFDH, SLC11A2, SYN1, LRSAM1, ALDH1A2, DNM1L, PSMB5, TLR7, NKX2-5, PLAAT5, WNT8A, UBC, SAR1B, POLR3D, USP38, KCTD13, SLC5A12, LARP1, GLRA3, MED20, RAB7B, SERINC4, CRHBP, ASAH1, FBLN5, HOOK1, TSPY8, CNOT6L, GNG12, INPP5K, PEBP1, HOXB1, SIX1, RNF6, PCNA, EGR2, GNAI1, PIDD1, RPL23, SLC2A3, IGFBP2, MLXIPL, S1PR1, CPTP, SLC4A10, SLC23A2, CR1, EEF1AKMT3, CDC25A, ACER3, CD55, KCNMB2, GOSR2, CTSH, MRPS6, MAP4K3, ABHD12, COLEC12, CLEC4E, DOCK2, CNTLN, B9D2, XPC, TXNDC9, SGK3, FABP5, BRAF, PRKCI, ZHX2, BPTF, OLFM2, HSPA8, DLD, CRTAM, PAX2, ATG4C, TGFB1, LIPC, PKD1, RAB11FIP2, G6PC2, RAMP2, GAP43, SKIC8, CEP63, IFT52, MRPL38, TIGIT, MRPS9, GRM3, EXTL1, FHL1, CLN3, ZBTB14, IL18BP, SMPD1, RPS2, SMPD3, ST13, GAPDH, TNFRSF1B, HNRNPC, CCL8, TNFRSF11B, LEF1, SLC39A12, PPP4C, NTMT1, PSMD8, CDCA2, AGO1, CBL, A4GALT, CAV1, STXBP1, ZNF696, CLCN5, UBA6, CTDSPL2, FLCN, NLRP4, SUPT5H, MVB12A, ATP5MC1, WDR18, MSTN, ARNT, NUP107, PRKACB, RND1, MYD88, CDC20, MEIS1, RALGAPB, CX3CL1, H3C10, ITPKA, FOXJ1, HNF4A, PKN2, RRAS2, TUB, RBBP7, ASIC2, UBQLN2, DUSP21, RANBP2, CXCL10, ERCC8, GBA1, SPAM1, ANXA5, FER, KRTAP4-3, CD59, EIF3E, HTR1E, KIF11, OR2T33, NR0B2, GLRA2, XBP1, SORT1, CKS1B, ULK1, WNT4, F2RL1, IL6R, RAB34, RB1, GRK7, IDO1, TLR4, HNRNPK, PSMD10, ALKBH4, GJB6, BAX, RPS19, GLRB, MGST3, GHRL, ELMO1, TAP2, AADAT, TCF21, NTRK2, ACKR3, PYDC1, CFL1, BIK, NDUFV1, PNN, GNAT1, GAPT, TIMM23, TRIM22, STX5, UGT2B15, GRHL3, H2BC11, OR11A1, RPS26, PGP, DPF2, MED1, SGIP1, MRPS11, PNLIPRP3, AAAS, PAPSS2, NLRP5, PRDX4, SDC3, OR4F29, PEX5, SLC6A12, FRZB, FRAS1, PTPRZ1, ARHGDIA, DLG3, NUP214, CPNE3, KIF21A, SEMG2, CAPN1, PKM, INPP5E, FARSB, SDC2, ENPP6, COX8C, RAF1, PRDX6, TRIM72, TSHR, GSTM2, ACLY, LRRTM4, KCNA5, EFNA5, MNAT1, NFKB1, CHRM2, PPARGC1A, FGF2, UBE2I, ATP8A2, SLC6A14, RLN1, CDC6, CBLN4, SOD1, RPS27L, TPCN2, FES, SIDT2, BNIP1, NOS1, HNF4G, FGA, S1PR3, SON, MTCH1, PGLYRP2, WNT3, DCSTAMP, PPP3R1, CYP1A1, OR5D14, GOSR1, MEIS3, CIMAP1A, LEP, MRPL43, IP6K1, BCL2L10, CLEC2A, FLRT2, PIN1, STAG3, GIPR, ERBB3, MORC1, SCFD1, C2, ICAM1, TICAM1, ROR2, RSF1, GMIP, CXCL3, NCOA6, SRD5A2, GRM7, GLI2, EXOC3, ANO8, DNAJA3, KPTN, SEC14L1, IL21, GUCA1C, VPS4B, CHMP2A, ACTR3, SF3B6, IQGAP1, HDGFL3, ARRB1, AGXT2, WNT11, JDP2, MAP3K2, PKLR, ATP5MGL, PYGO1, TBC1D10A, AIF1, SHROOM1, BLOC1S3, BASP1, SIT1, CRB2, KRTAP10-7, GRM1, ACAA1, TRPV2, NCK2, SULF2, PARN, LGI3, FBXW7, SYT4, ACACA, WNT3A, FLOT1, RDX, TRPC7, PSMD12, RNF20, SLF1, SEC22C, WDR43, SURF1, SGMS2, LOXL1, SLA2, TNF, ADORA2B, GRIK5, TP73, HCN2, DOCK1, NXNL2, SRC, VIPAS39, ACSL4, ALDOB, COL3A1, TINF2, CFP, AQP2, EFNA3, UGGT1, ATP2C2, FBXO45, HLA-DQA1, GPM6B, ACTG1, CXCR4, TFAP2D, GRHL2, NUP54, STK11, XK, ANKRD13B, PLCG2, PMCH, GALNT6, TLR3, DRD1, GATA4, PPP2R2A, ARHGEF2, SGCG, YWHAE, PAX7, CYP24A1, B3GNT5, DTNA, GPC1, PRND, KIF4B, PIGT, DNAJA1, CNOT2, HLA-B, UBE2U, BTK, PSMA4, ECT2, AKR1D1, TUBGCP4, RGS14, SYTL3, APOBEC1, CCR4, GPX1, NUP93, FGFR3, INSR, GNAI2, GDF2, TUSC3, DVL2, HERC4, NDST1, ROBO3, NLK, HIF1A, ZEB2, CPA5, CLK2, PRKCA, IFT80, RET, H2AZ1, AKAP6, CALM1, GBX2, CCR7, VDAC3, SC5D, CHD5, RNF4, ATP13A2, PLPPR1, STING1, RAD21L1, OPRL1, TKFC, LCE4A, SEMA4G, SCAP, RPS6KA2, NLRC5, ARHGAP11B, ONECUT1, PIBF1, PGK2, NLGN4X, HYAL3, CLCA1, PARD6A, AICDA, ELAVL1, SLC36A3, SNCA, PRDM9, ANAPC7, KCNE3, PCYOX1, RPS7, ADCY2, AGR2, PACSIN2, MAP2K3, ATP11C, SSX4B, PYGO2, ATP2B2, H2BC17, SMAD6, MYH3, FBXO40, STAM, TNNT1, KMO, VAV1, CBX3, FBXO5, PRKAR1A, CNNM2, BCL2L12, ADAM15, ATP6V1B1, WAS, SEMA7A, KRT18, GDF3, CASP3, MAOA, NEO1, RAB39B, EXOC3L2, GFUS, NMNAT3, IRF1, PNPLA8, SPTBN4, TCIM, NFKBIA, RPL9, CCL19, PBRM1, PSMA2, TTLL1, STAT3, NBR1, ADCY7, CIDEA, FIG4, IFFO2, NUP155, NKX3-1, NMT2, PDGFRB, BANK1, ATM, FBXO22, CDKN2B, HBEGF, DGUOK, STXBP5, ADAM28, RASAL3, SLC9A7, ROBO1, SPINK8, SLC33A1, GLI3, SRI, WRN, C1QB, WDR12, KCNH8, CDH10, DNM1, SPAG17, BCAN, RPL23A, HSP90AB1, POLR1A, PDE7B, EIF4H, AAMP, SYT7, CYBA, PLSCR3, TANC1, TFAP4, NUCB1, YRDC, CEACAM1, AP3B1, TRIM38, CTBP1, RPL30, HOPX, TSC2, TP53BP1, THAP12, SOX10, NME2, FLT4, TRUB1, HSP90B1, SULT1C2, NAGA, DCLRE1C, PFKFB3, PRKN, TNFSF18, PLK1, USF2, LSM4, NUP35, TEK, SYT16, TXLNA, PRKAR2A, SLITRK1, SPPL2C, NRP1, S100A13, PIK3R3, RNASE2, GOLGA2, PPIA, NGFR, GRK5, KCNF1, HAVCR2, GRIPAP1, RAD17, FGF8, NCOR1, CDC23, RAB23, ZFAND2A, NF1, NR1H4, EIF2S1, OLIG2, KPNA7, RPL35, TYRO3, FAM3D, FOXC2, SNX25, ACE, LY6E, NLGN2, NSD2, RPL8, ARPC4, BCAS3, GGA1, UFL1, ZC3H12A, PROX1, FADS3, AKAP5, NHERF1, CD180, KEAP1, UTS2, CLTB, THOC7, BHLHE40, NR1I3, PRDX5, PPP1R13L, OTUD4, SHC1, BCL10, MAD1L1, CLP1, RAB7A, AP2S1, SENP3, HIKESHI, SMAP1, USP40, PPP2CA, SMAD4, MTMR2, AXL, NR0B1, CD4, HAND2, TEN1, HDDC3, UBB, SMC1B, WDR44, ERAP1, KRT2, ZFP36L1, PLCB4, MCM2, SLC16A8, SMAD2, CAPS2, PRDM1, FABP1, RBBP5, ERCC6, TLR6, YWHAG, SORBS1, PSMB6, HOXB3, GDF9, HNF1B, FAM107B, DDIT3, MAP4, BLOC1S2, KLHL41, PKD1L3, ACOT1, AMFR, ARFGEF3, MSX1, IL20RA, DMBX1, PAX5, TACSTD2, PDIA5, NDEL1, ELP2, NBL1, DCN, SPOCK3, RNF2, RPS21, PPIH, SPCS2, IRF8, POLR2H, CYP4A11, PTGS1, RGS19, OPTN, RALGPS1, PTPN9, DLG1, SIRT1, IST1, CHRND, SOX1, OR10A6, SMARCD3, GNG7, EDN3, CHRM4, MGLL, CFAP20, SLC6A15, SET, CXCL13, SETX, APEX1, VSIR, MBD3, CSF3, NUP43, SERPINA11, MBP, ADAM17, CD1D, UCP2, SRD5A1, NRG1, HSPD1, TRH, TRPV1, UBE2W, ATP6V1F, ASPM, WDR62, FGD1, BMP6, JPH4, NTNG1, ALB, AQP7, RAP1GAP2, HIP1R, CDH2, NR2E1, MAPRE3, ATP6V0E1, KATNB1, CHGA, RNF135, AACS, SPC25, RCVRN, LAMC2, PUS10, POLA1, KRT20, ARF6, LTBR, GNG4, SLC7A4, RAB11A, EXOSC5, GPSM3, ACOX2, UBE2E2, ACTA1, TRPV4, GBGT1, RYR1, ANXA2, E2F8, KCNQ5, WNK4, HMGN3, DFFB, SLC26A11, BAD, CAT, LLGL1, KDM1B, FCER1A, MAP3K11, CACNG6, CTTN, PRSS50, CNOT1, STK4, AHCYL2, FAM161A, SREBF1, RARS1, TBC1D3H, JAK1, SOX9, GPAM, VIT, SOAT2, GRIN2A, ZNF460, SLC26A5, GNAI3, DRAXIN, ATP12A, RBM15, DNAJC5, TIMM13, CD247, CENPE, APOC3, CTSL, GALE, GPR26, RNF19A, OR2Y1, ACO1, HCRT, TAF12, ORC4, TP53, TBX5, SYNE2, THBS4, SERPINF2
Column: pone.0200003.s006.txt--Unnamed_121

Paper: PMC6049916 (part 44 of 145)
